Paper: PMC8247153
Gene lists read by software from the paper's tables and supplementary files (Rummagene). Names were converted to human gene symbols, whatever the organism studied; row order is not kept.

Column: 13104_2021_5672_MOESM1_ESM.docx-0-Code; 13104_2021_Article_5672.nxml--Code
Caption: of the study (September to December 2020). We were able to locate two reference (R**1**)  Additional file 1: Table S1. Label information of two reference and seven generic paracetamol 500 mg tablet brands available on the Saudi market
Genes (6): PRB3, MSH5, CLIC1, C6orf47, GPANK1, BAG6
